Source: Rummagene, which extracts columns of genes from supplementary tables. Genes are given as human symbols even where the study used another organism, and not in the table's order.

Genes (11): GAPDH, MAGEA3, TCF7L2, MAGEA9, YY1, SNAI1, CXCL1, MAGEA6, MAGEA12, MAGEA2, MAGEA11
Column: ADVS-12-2501119-s001.docx-0-Genes

Genes (338): CXCL8, HSF4, HOXD10, SLC26A11, SPNS2, CBX2, FHL2, PTP4A3, MOCS2, SLC29A4, SCNN1B, ABCB4, RSL24D1, PALM, C4orf36, SNRNP25, ZMYND8, H2BC18, PBK, GAGE4, CYB5A, FAM131B, GDF11, CIAO2A, TXNDC17, SERF1A, CISD2, EPHB4, VIP, CCNB1, SLC6A6, CFAP65, SSX4, ESCO2, CMBL, CYP2B6, GSTO1, GABRA3, ERCC8, MAD2L1, MT1E, NPIPB3, LGR5, CSAD, MAGEA11, HYPK, IL1RN, ELMO1, ANKRD22, VGF, MTERF4, NPY1R, MKRN3, MESP2, GPER1, HSD3B2, MS4A12, UGT2B15, ZNF544, NDUFS4, FJX1, CSAG2, PYROXD1, MOGAT3, SFR1, C1QBP, TRNAU1AP, C20orf96, PTTG1, KATNBL1, KLC3, SALL4, EGR1, HLA-DQB1, ZNF696, GSTO2, VAT1, HOXD11, BMP3, CSAG3, MEP1B, IRX3, ZNF841, ZNF133, DHFR, AKAP3, SEMA4A, RPRD1A, ATG9B, CNOT7, GUCA2A, LXN, FREM2, TOMM22, CENPW, TAFA1, GPC2, NDUFAF2, CENPU, MICOS10, APOA1, MAGEA3, CCDC183, APOA4, TTC32, TRRAP, S100P, FAM156A, SH2D4A, PCLAF, GMNN, DIRAS2, DEPDC1B, ZFP57, CKS2, ZNF511, TMEM132A, MAGEA9B, PRDX3, CHAC2, ZNF655, BIK, GRB7, BEX1, RARA, PIAS2, TMTC4, ABCB1, COL28A1, CD47, GJB4, IGSF9, PYGL, TIMM21, C12orf60, SPTBN5, FAM110A, LDLRAD3, CKLF, FOXP4, GAGE12D, HOXD4, TBCA, HAVCR1, RFLNA, ZNF517, INPP5D, ACE, DNAH9, HOXD9, SLCO2A1, CA4, PCSK1N, TMEM79, BCAM, TEAD2, CEBPD, MRPS22, LYZ, MRPS35, ARHGEF10, SLC5A12, LYPD5, ZC3H12A, NCKAP5L, INKA2, SLC51A, CAPN3, RPS27L, ROBO2, HES6, PKHD1, FAM81A, CCNB2, BOLA3, SP8, MARK1, LDHB, GJB3, MAGEA2, ATP5IF1, MAGED4B, GBA3, BORCS7, GLRX3, EMC7, ZNF862, WNT5B, MTHFD2, GIGYF1, LGSN, SHF, IER5L, ELL3, ZNF772, ZFTA, NXF2, REC8, UCN, ZG16B, PRIMA1, FUT1, ADAMTS13, INTS10, LRRC24, SLC12A9, MOSPD3, NR1H4, TCF7L1, PLXNB1, NINL, AKR7A3, EPHX4, DNASE1, PRPF40B, CCL4, RAB37, GSR, TMEM242, WDR76, APOO, ACCS, B3GALNT1, S100A3, TNFAIP3, SNRPG, ZNF623, DYRK4, NDUFB1, ORAI2, INPP1, CERS4, HOXC9, SYT7, CDKN3, S100A13, SKA1, FAM204A, ZFP36, HS6ST2, DLX3, CAPG, AK5, GALNT5, PCED1A, BAIAP2L1, GDPD5, LRP8, GALNT18, LEMD1, KGD4, RRM2, TSC22D4, FGGY, MAGEA12, ERBB2, ZNF556, PDE1B, ZFP36L1, PLA2G3, IL17A, GFM2, ANXA2, ZSCAN21, ALDH3B2, PDE4C, FIBCD1, TMIGD1, PAGE1, CR2, TMEM74B, KLK7, JARID2, PTPN20, SLC39A10, FOXH1, TXNL1, MS4A1, GAA, GAGE8, CGN, GAS2, PIWIL2, KLK10, PIR, KIFC2, DSG3, DACT2, CHGB, NELL2, RALGAPA2, MEP1A, ZNF337, GLRX, PSMA6, HFE, ZDHHC6, PTPRN2, COX7A2, SCARB1, GAGE2A, FGB, CDCA2, PSMA4, ZFP41, ALS2CL, SLC52A3, EFHD1, CENPK, UBXN10, PPA2, PILRB, OR2A7, SRCIN1, ADGRG5, CCL3, SLC17A4, CCNA2, PCSK4, GUCA2B, GHITM, ASS1, NQO1, ZNF343, ZNF280A, RSPO4, CTSW, IDH2, AKR7L, ALOX15, SHANK2, AGMO, MAGEA6, NEB, THBS3, NPSR1, TNFSF10, ARG2
Column: ADVS-12-2501119-s001.docx-4-Table_S5_Differentially_expressed_genes_related_to_PNI_in_CRC_patients_from_TCGA_database

Genes (53): TFAP4, TEAD1, JUND, RUNX1, FOXA2, MAFF, MYC, CREB1, KLF11, REST, HMGN3, LYL1, YY1, HEY1, GATA4, SRF, TEAD4, RELA, EGR1, FOS, SP1, KLF5, GABPA, STAT3, FOXP1, TP73, TCF21, ELF3, TCF7L2, JUN, E2F6, PBX3, E2F3, ELF1, IRF1, CEBPA, SMAD1, MAX, MAZ, SATB1, ZBTB7A, FOSL2, CTCF, USF1, FOXA1, ATF2, HOXA4, CEBPB, ZNF143, GATA2, TP53, UBTF, TBP
Column: ADVS-12-2501119-s001.docx-5-Transcription_factor

Genes (356): ELF3, FGFR1, HDAC2, ELL2, EBF1, TRIM28, THAP1, CHD8, PAF1, ETV1, CDK8, MYH11, SOX2, JUNB, TEAD4, PIAS1, KDM5B, DNMT1, LIG4, RUNX3, PTEN, FOSL2, ATRX, TAF3, BHLHE40, ZBTB33, KAT2B, RARA, TAF7, TBP, TCF3, POU2F2, KDM2B, CXXC1, PRDM14, LDB1, FOS, TEAD1, ZEB1, TP53BP1, STAT5A, NFYB, CHAT, RUNX2, KMT2D, HIF1A, ASXL1, FOXO1, HSF1, CREBBP, RBBP7, BPTF, HNF4G, TP73, NONO, BRD7, FOXA1, HEXIM1, VDR, CLOCK, SMAD2, TAF2, TRIM24, L3MBTL2, HOXB13, LYL1, ZBTB7A, CIC, ZNF143, PBX4, BACC1, LMNB1, BCOR, GATAD2A, RXRA, ZBTB16, MYC, ARID2, EOMES, ZNF263, MAML3, GATA2, BRD3, AR, HDAC6, GATA1, TFAP2C, CARM1, RAG2, HCFC1, LMTK3, RAD21, ARID5B, CEBPA, BMAL1, ZNF711, KLF3, AHR, MEIS1, HDAC1, SETDB1, LRIF1, SGF29, TBX21, ONECUT2, RBL1, HNF4A, PCGF1, BRCA1, E2F7, MYCN, NOTCH1, CDX2, NKX2-1, GATAD1, KLF1, MXI1, GATA6, BACH2, NCOR2, EP400, TAF1, SNAI2, E2F1, KDM1A, SMAD1, MBD3, RAD51, STAT3, ERG, MAFG, NELFE, DDX5, SRF, POU2F1, ORC2, SMAD4, NRIP1, LMO2, IRF2, NEUROD1, CBFA2T3, POLR2C, IRF1, MYBL2, REST, NCOA3, ELK4, KMT2A, BCL3, SMARCB1, YY1, GATA4, MAX, USF2, UBTF, DPF2, BRF1, GMEB2, PAX8, MED1, GRHL1, JUND, NR3C1, ETV4, BATF, GABPA, STAT1, ARID1B, SUPT20H, ETS1, DCP1A, FOXP1, YAP1, LMNA, HOXC5, INTS13, RFX5, NR2F1, WWTR1, JARID2, MEF2A, WRN, CDYL2, HDAC3, FOXP2, PALB2, TCF4, GLYR1, E2F4, MED12, STAT4, PBXIP1, FOSL1, NFYA, USF1, HNRNPL, ELK1, DDIT3, ESR2, THAP11, TET2, BCL11A, SMC4, CDK9, EGR2, SIX5, JUN, PPARG, DAXX, FOXL2, NELFCD, TLE3, NR2F2, SREBF2, TAL1, TRIM25, SUZ12, SIN3A, BRD4, MYB, JMJD1C, AGO2, CHD1, PRAME, HAP1, INTS12, KDM2A, SMCHD1, ZNF219, SUMO2, CSF1R, RAG1, CEBPB, FLI1, GATA3, POU5F1, FOXH1, STAG2, LARP7, PBX3, POLR2A, ZHX2, BCLAF1, NFATC1, MLLT3, MEF2B, DUX4, KAT5, XRCC4, SETD1A, STAT5B, NR2C2, NCOR1, CTCF, MAZ, STAG1, NANOG, ELF1, TFAP2A, LEO1, IKZF1, EP300, CBX7, RELA, EZH2, RBL2, SMC3, NR5A1, SNAPC2, E2F6, MED26, NFKBIA, CRTC2, FUS, RNF2, LIN9, USP7, TCF7L2, NFE2, BANP, PRDM10, HEY1, CDKN1B, SMC1A, SKI, RUNX1T1, SPI1, HNF1A, MAPK1, PAX5, SP2, TFAP4, BRD2, CREB1, SNAPC1, KAT8, KLF6, PML, AFDN, RBFOX2, PARK7, HDAC8, RB1, FOXJ3, SATB1, HNRNPLL, CDK6, ATF2, PHF8, SMARCC1, LRWD1, BRF2, CTCFL, NR4A1, AFF4, ATF3, CBX3, BCL6, ARID1A, SP1, IRF4, TP53, KLF4, SMARCA4, ASCL1, PRDM1, RBPJ, TRRAP, ATF4, GATAD2B, NR1H3, TDRD3, KAT7, WDR5, DOT1L, SMARCC2, CTNNB1, RUNX1, RBM25, TP63, SMAD3, CEBPD, EGR1, NELFA, HMGN1, FOXA2, ESR1, MEF2C, MAFK, KDM4A, CBFB, SUPT5H, BDP1, TCF12, NCOA1
Column: ADVS-12-2501119-s001.docx-5-Transcription_factor_1

Genes (456): FARSA, ACTA1, RPL13A, TBL3, RPL4, MRPL18, CHMP1A, SLC25A11, KDM1A, RPL17, TSR1, CPA4, BRIX1, DSC3, CHD2, PXK, PRPF19, MAFK, DPM1, SNRNP40, CHCHD3, SRSF10, CASZ1, MTREX, YTHDC2, SPATS2, EIF3G, YME1L1, PLRG1, C11orf98, CHMP2B, NFAT5, XRCC1, SLC16A1, RTCB, SLC16A3, RPL19, YTHDC1, RPS6, SLC25A3, LYAR, HRNR, EMD, BAZ1A, PRDX1, RRP1B, RTRAF, NOL10, SRSF9, RPL29, CIRBP, ANXA7, EIF2S1, CALML5, RPL28, MTDH, NOC3L, HBA2, MRM3, HSPB1, MKI67, RPL11, ZNF629, FBXW11, CKAP4, NXF1, NAP1L1, MAP7D1, ALDOB, NOC4L, RACGAP1, IMPDH2, RPS2, DNAJA2, RPL26L1, CEBPZ, APOE, FXR1, SPTY2D1, G3BP1, TOP2B, ARG1, PRKDC, BHMT, SRRM2, CYCS, GNL2, NOC2L, DDX55, RPL8, ABCF2, RGN, POLR1C, XRCC6, PURA, UTP11, HARS2, RPL7A, KIFC1, NUP93, UTP23, SBSN, EIF2AK2, NIFK, MPHOSPH8, SURF6, CTSD, PRC1, UTP18, ELL3, CEP170, S100A9, CLK3, POF1B, RBM28, GAR1, TEX10, AZGP1, TUBB3, SRP68, CAMK2D, RPL35, BAZ2A, DDX49, TFB1M, RPS15, KRI1, PPP1CC, PPP2R2A, SSR1, MRPS22, KRR1, ZC3HAV1, ALYREF, SRBD1, IMP4, KIF22, MRPS18B, C1QBP, RAD23B, DARS1, EXOSC2, YY1, GAPDH, RBM8A, TRIP12, TRMT10C, FIP1L1, ZNG1A, SPOUT1, RPS9, AGK, RNPS1, RPL10A, NKRF, SGPL1, RFC5, KIF23, SLC25A22, SLC25A6, RRP12, ALDH1A3, IK, AATF, RPS10, LGALS3, NAT10, CAPRIN1, CES1, PWP1, CBX8, RPL26, RPL24, MRPS15, PARP2, LGALS7B, SERPINB3, STAU1, CHLSN, DDX31, MRPS28, RBM12B, HNRNPA1, MRPL16, IARS1, DDX24, CALM3, LARP4B, RBM7, SART1, TECR, NHP2, ALKBH5, ERLIN2, EXOSC4, RBMX, MYO6, CDC5L, CFAP97, NOB1, DDX54, RPS8, MRPS7, LCN2, GRWD1, PARP1, RPL7, CBX5, ATAD3B, SPATS2L, GNL3L, GNMT, ADAR, PRPF6, USP10, GTPBP10, H1-0, HSD17B12, PRDX5, CLTC, CSNK1A1, S100A11, DCD, MTHFD1L, DDX18, ZNF638, TOR4A, CYC1, U2AF1, RPS3A, WDR36, YTHDF2, RPL12, USP39, RPS3, AFG2A, RPL14, WDR12, BYSL, HNRNPD, EPPK1, CPS1, FLG2, RPS4X, AIMP1, MTPAP, RPL10, BKGD, HNRNPAB, ASPH, LSM12, PPP1CA, HMGA1, MYO1E, DNAJA3, RPL6, HMGA2, NUSAP1, BUD13, FABP5, JCHAIN, MRPL15, TUFM, XPC, SLC25A5, ALB, TBL2, MYBBP1A, RFC2, RCC2, RRP15, MPHOSPH10, PSMA5, RFC4, RPL3, CHTOP, NOM1, RPL5, BCAS2, PPAN, PHC2, A2ML1, ZNF512, RPA2, HBB, TRA2B, LUC7L, TSLIG3A, RPS7, TMPO, MRPL38, HNRNPU, FUS, PTDSS1, DHX9, LIMA1, UTP3, RPL18, RARS1, NOLC1, MACROH2A2, MRPS23, NPM1, DDX21, RPS11, LCN1, EIF2S3, APOA1, MRPS27, LSM14B, POLR1G, RPLP0, KPRP, CSNK2B, LTF, DR1, SFXN1, ARPC2, KIF2A, EIF6, RNF2, LRRC59, DDX41, HNRNPA0, PTRH1, ITIH2, RPS5, RBM14, POLDIP3, SDAD1, RPL23A, GSTM5, PSMC1, HACD3, RPL13, UTP15, RRP1, RPL21, STRAP, RPF2, TRIM56, EIF2S2, MARK2, NOP16, TCF20, SMARCE1, CASP14, CBX3, AURKB, SF3A1, SNRPN, HNRNPH2, APRT, CYB5A, PGAM5, RPL18A, SRP72, ASL, GSTA2, SRSF3, DHX30, MAGT1, NSA2, CCDC137, NIP7, SLC25A12, HNRNPA3, TOP1, DDX47, MRM1, CDK9, HNRNPR, C8orf33, SRPK1, UBAP2L, XRN2, PRKRA, HMGN1, FLG, ERLIN1, CPNE3, DDX10, LBR, RPL32, ATXN2L, SMARCAL1, ZNF384, SLC25A10, SRSF7, PSIP1, MYO1B, GTPBP4, ATAD3A, CSNK1D, DNAJC9, RFC3, POP1, MYL12A, ACSL5, MCM3, HNRNPDL, MRPS18A, MYL6, NOP2, HSPE1, SAP18, CDK1, TXN, ABCF1, RPL15, BMS1, DECR1, IMPDH1, GNL3, MYO1C, GSN, DCAF13, SLC25A1, FXR2, SNRPB2, TCF7L2, EXOSC9, NCCRP1, PCBD1, LSG1, TMEM33, EIF3I, PAK1IP1, MYO1D, H1-10, WDR3, RRBP1, TIMM50, HP1BP3, NMNAT1, MYH9, COX5A, LARP7, MAGEB2, DHX33, SERPINB4, FTSJ3, TPM3, DSG1, EXOSC10, KARS1, MRPL11, TFAM, PIP, PSMA1, DRAP1, BOP1, TOMM22, RFC1, UPF3B, PTCD3
Column: ADVS-12-2501119-s001.docx-5-MAGEA6_interacting_protein

Genes (520): DDX47, CHLSN, DDX52, FAM120A, TWNK, AFG2A, MRPS22, RPL17, FXR1, CMSS1, PHF14, EXOSC4, TOE1, THAP11, PRRC2A, HP1BP3, IK, RFC5, DHX15, SPATS2, TUBB4B, DDX24, MSH3, TRIM29, MBD4, RPN1, DNAJC13, MAP7, PNN, NOL9, MRPL15, RBM34, DDX54, ATAD3A, TSR1, NOP56, CKAP4, COPA, H1-0, SLC25A1, MRPS18B, TCOF1, GTPBP10, EIF2S3, NSA2, NOP2, H4C16, RHBDF1, UTP23, CHMP4B, ZC3HAV1, ACIN1, LARP7, NOP16, PPAN, CGAS, YY1, MRPS23, RRP1B, NOL10, RPL37, RIOX2, RSL1D1, CHD1L, SMARCE1, TBL2, PRPF4, ATXN2L, VAV1, NOL6, RPL13A, SFXN1, ESF1, ABCF1, HMG20A, SRSF6, FBXW11, INO80, LSG1, DDX28, TUBA1B, XRCC1, HOXA13, RPF2, AP2M1, DPM1, ARPC1B, YME1L1, MTPAP, FAM91A1, GRWD1, SQOR, RFC4, EPRS1, FTSJ3, NPM1, U2AF2, DARS1, CHMP3, RPN2, RPL6, HOXA5, RRS1, DDX23, DDX55, EIF2S1, NOC3L, KAT2A, SRP68, SRPK1, RPL7, POP1, LGALS7B, ESYT2, EXOSC2, STAU1, STRBP, TRMT10C, RPS7, PUM3, RPL18, AFG3L2, KARS1, TRA2A, MRPS28, RPL23A, CTCF, TOP2A, IARS1, PGAM5, DDX49, SSR1, ABCE1, NTHL1, NIFK, USP10, MPHOSPH8, LARS1, BCAS2, CEBPZ, MRPS27, RPL3, TOP2B, LUC7L3, HARS2, HACD3, NUDT21, FXR2, SMARCA5, MRPS15, ZNF48, PRC1, MCM7, ITIH2, DDX41, RPS11, NHSL3, DDX21, LIG3, NOP53, SDAD1, ACSL5, TRIP12, DKC1, EXOSC10, RBM8A, EIF2S2, SRBD1, DDX31, APTX, DNAJB11, SUB1, AGK, MYO1D, PES1, PTCD3, BAZ1B, ACTA1, LBR, CSNK1G1, DIMT1, SPTY2D1, NOC4L, ARHGEF2, IST1, XPO1, RRP7A, SLC25A11, C11orf98, NOM1, CPS1, AP3D1, CDK1, RBM17, KIF23, RAB7A, TAF6L, AP2B1, APOA1, GTPBP4, ILF3, DDX50, MRPS7, APOE, MTREX, RPS2, SON, MARS1, H1-2, RPL4, MYO6, HKDC1, SMARCD2, YTHDF2, ARHGAP32, ATXN2, IGF2BP2, RPL26L1, ACADM, POLR2B, ZFP91, POLR1C, EXOSC7, H1-4, CLTC, TECR, KNOP1, EIF6, ARPC2, GCDH, TRIM56, BAZ2A, RCL1, LARP4B, LSM14B, NOP14, RPL10, LUC7L2, YBX1, PLRG1, MSH2, THOC2, MRPL16, LCN1, RPS9, H1-10, HMGB1, RPLP0, DHX36, SRRM2, DHX30, VIL1, RPL14, CLK3, RAI1, CES1, LCOR, HSPE1, SRSF7, NUP93, IMP4, MBD2, TCF7L2, MTDH, BOP1, ALDOB, DDX27, PLEKHA5, RPL24, HSD17B12, VRK3, CCDC86, MAP7D1, GNMT, CSNK1D, RPUSD4, CEP112, SGPL1, SLX9, BUD13, STON2, SLC16A1, NSUN2, BRIX1, RPF1, RPL26, RPS27, NUMA1, PCBP1, CYFIP1, NIP7, BYSL, CHMP2B, ZNF638, ADAR, PRRC2C, RPS6, MAGT1, RGN, RPL29, GNL2, RFC1, TAF5L, CDC5L, S100A11, KIF2A, TOR4A, PDCD11, ABT1, SF3B1, BMS1, DNAJA3, SLC25A10, ACTR2, MYO1C, RCN2, SSB, MRM1, SLC25A22, ZNF512, RPS3A, TUFM, CPSF1, SLC25A24, ALB, EIF5B, SF1, ABCF2, TASOR, RPS4X, STT3A, MYO1B, RNPS1, RFC3, ABCD3, REXO4, TRIP13, AATF, RFC2, HNRNPDL, AP3B1, C6orf132, RPS8, RPL15, TEX10, SMU1, FAU, POLR1G, TUBA4A, LARP1, RRP8, SLC25A3, RPS3, NOLC1, IGF2BP3, RRP12, BHMT, SLC25A13, PRPF3, SPATS2L, NAP1L1, MPHOSPH10, RBM39, HOXB9, EWSR1, KIFC1, YTHDC2, RBM28, MRPL11, PNKP, SF3B3, IMPDH1, C8orf33, SMARCA1, RPL35, KRI1, SLC25A6, ACTR3, WDR12, DNAJC9, RPS6KA4, ETFB, FIP1L1, CHD2, SF3A2, SLC2A1, DDX56, SDF4, XPC, PRPF31, GNL3L, CCDC137, EFTUD2, LUC7L, DNAJA2, SLC25A12, LIMA1, PARP1, UTP15, SYNCRIP, IQGAP1, PCBD1, PWP1, U2AF1, EMD, RPL21, EBNA1BP2, CYC1, UQCRC2, MYO5C, NHP2, XRN2, KRR1, NKRF, GLYR1, ATAD3B, UPF3B, CYCS, STK39, UBAP2L, TFB1M, FMR1, EXOSC9, RPL19, PRPF8, LSM12, SNRPE, MYBBP1A, RARS1, TCF20, RACGAP1, CBX4, MRM3, RPL5, HNRNPR, SRP72, SAP18, POF1B, PKP2, CSNK1A1, RPL13, PRPF6, SART1, CBX8, OASL, SNRPN, RPL7A, CAMK2D, SNRNP200, NCOA5, HNRNPAB, YBX3, AP1M2, H1-5, RBM25, DDX10, DHX9, THOC5, HNRNPA0, MARK2, LTF, SF3A1, SNRNP40, PHC2, PRKDC, BRD1, PKP3, SLC25A5, RALY, EIF2B4, TMEM33, PLCD3, ILF2, NUCLEOLIN, PRPF19, CHMP5, RPL10A, C3, PHRF1, RNF2, PURA, RRP15, ZFC3H1, PLEKHA6, MYO1E, SF3B2, USP39, RRBP1, PTDSS1, TRA2B, IMPDH2, DECR1, AIMP1, THOC1, SNRPB2, CCDC47, RPL18A, TOP1, RPL8, DDX18, CKAP5, TIMM50, CPSF2, RRP1, DNAJA1, NOC2L, ASPH, H1-3, CYB5A, SURF6, PRKRA, MRTO4, LYAR, LACTB, RPL11, NAT10, GSN, PAK1IP1, GNL3, CASZ1
Column: ADVS-12-2501119-s001.docx-5-MAGEA6_interacting_protein_1

Paper: PMC12224987
